Source: Rummagene, which extracts columns of genes from supplementary tables. Genes are given as human symbols even where the study used another organism, and not in the table's order.

Genes (1429): ABCB4, ABCC8, ABHD14A, ABHD6, ABI2, ABLIM1, ABLIM2, ABLIM3, ABR, ACADSB, ACBD4, ACE, ACO2, ACOT9, ACSL6, ACTL6A, ACVR1C, ACY3, ACYP2, ADAM12, ADAM22, ADAP1, ADARB2, ADCY2, ADCY5, ADD1, ADD3, ADHFE1, AFAP1L1, AHCYL1, AIFM3, AK2, AK5, AKAP11, AKAP6, AKAP8, AKR1C1, AKR1C3, ALDH16A1, ALDH2, ALDH5A1, ALDH6A1, ALDOC, ALG9, ALPK2, AMER2, AMER3, AMIGO1, AMIGO3, AMMECR1, AMN1, AMOT, AMOTL1, AMZ1, ANGPT2, ANKH, ANKRD24, ANKRD28, ANKRD46, ANXA1, ANXA11, ANXA2, ANXA2R, ANXA3, ANXA7, AP2A2, APBB1, APBB3, APC, APEX2, ARF3, ARFGAP2, ARFGEF3, ARHGAP11A, ARHGAP32, ARHGAP44, ARHGDIG, ARHGEF19, ARHGEF39, ARHGEF4, ARL3, ARNT2, ARPC5, ARPP19, ARPP21, ASF1B, ASPA, ASPM, ASXL1, ATAD2, ATAD5, ATG13, ATL3, ATP1A2, ATP6V0A1, ATP6V0A2, ATP6V1C1, ATP6V1G2, ATP8A1, ATP9A, ATRNL1, AUNIP, AURKA, AURKB, AVPI1, B3GALNT2, BARD1, BAZ1A, BCAT1, BCL2L12, BCL2L2, BCR, BEX4, BGN, BIN1, BIRC5, BMP1, BORA, BPNT2, BRCA1, BRCA2, BRIP1, BSN, BST1, BTBD8, BTBD9, BTG3, BTN2A2, BTRC, BUB1, BUB1B, BZW1, C14orf132, C16orf86, C18orf54, C1QTNF4, C1QTNF6, C2CD2L, C3orf18, C5orf34, CA11, CA4, CAB39L, CABP1, CACNA2D3, CACNB4, CACNG2, CACNG8, CALD1, CALN1, CALU, CAMK2G, CASKIN1, CASP2, CASP5, CASP6, CBX3, CBX6, CBX7, CBX8, CCDC15, CCDC150, CCDC77, CCDC85A, CCDC92, CCNA2, CCNB1, CCNB2, CCNF, CCNYL1, CCSER2, CCT6A, CD248, CD276, CD58, CD93, CDC20, CDC25A, CDC25B, CDC25C, CDC45, CDC6, CDC7, CDCA2, CDCA3, CDCA4, CDCA5, CDCA7, CDCA7L, CDCA8, CDH18, CDH22, CDH24, CDIP1, CDK2, CDKN2C, CDKN3, CDT1, CEBPG, CELSR1, CEND1, CENPA, CENPE, CENPF, CENPH, CENPI, CENPK, CENPL, CENPM, CENPN, CENPO, CENPP, CENPU, CENPW, CEP135, CEP152, CEP43, CEP55, CEP57L1, CEP89, CERS5, CFAP410, CHAF1A, CHAF1B, CHD1, CHEK1, CHEK2, CHGB, CHPF2, CHRNA5, CHST1, CHTF18, CHTOP, CIP2A, CIPC, CKAP2, CKAP2L, CKLF, CKM, CKMT1A, CKS1B, CKS2, CLCN6, CLIC1, CLIP3, CLIP4, CLSPN, CMTM3, CMTM4, CMTM6, CNIH4, CNRIP1, COL1A1, COL1A2, COL3A1, COL4A1, COL4A2, COL5A1, COL5A2, COL6A2, COLGALT1, COQ2, COX15, COX4I1, CPE, CPEB1, CPEB3, CPLX1, CPLX3, CPNE6, CRBN, CREBRF, CREG2, CRTAC1, CRY2, CRYL1, CRYZL1, CSNK1D, CTDSPL2, CTHRC1, CTIF, CTNNAL1, CTPS1, CUL3, CUX2, CX3CL1, CYFIP2, CYP46A1, DAAM2, DBF4, DBP, DCAF13, DCAF17, DCAF5, DCAF7, DCAF8, DCBLD2, DCLRE1B, DCPS, DDIAS, DDN, DDX11, DDX20, DDX39A, DEF8, DEPDC1, DEPDC1B, DEPTOR, DESI1, DESI2, DGCR6, DGCR8, DGLUCY, DHFR, DHRS12, DHRS9, DIAPH3, DKC1, DLG2, DLGAP5, DMRTC1, DNAAF9, DNAH11, DNAJC12, DNAJC18, DNAJC2, DNAJC6, DNMT3A, DNMT3B, DOCK3, DONSON, DOT1L, DPEP1, DPH3, DPP8, DPP9, DR1, DRAXIN, DSCC1, DSN1, DSTYK, DTL, DTNB, DTYMK, DYNC1I1, DYNC2I2, DYRK2, E2F1, E2F2, E2F3, E2F6, E2F7, E2F8, ECE2, ECPAS, ECSCR, ECT2, EFHD1, EFNB1, EFR3B, EHD3, EIF4E2, EIF4EBP1, ELOA, EME1, EMILIN1, EMILIN2, EML4, EMX2, EN1, ENHO, ENPEP, ENPP4, ENTR1, EPB41L1, EPHA10, EPHB2, EPS8L1, ERBB4, ERC2, ERCC6L, ERICH4, ESCO2, ESM1, ESPL1, ETNPPL, EVC2, EXO1, EXOC6B, EXOSC9, EZH1, EZH2, FAAH, FAAP24, FAIM2, FAM107A, FAM111A, FAM111B, FAM114A1, FAM133A, FAM161B, FAM167A, FAM168A, FAM169A, FAM171A1, FAM20A, FAM217B, FAM234A, FAM234B, FAM3D, FAM47E, FAM81A, FANCA, FANCC, FANCD2, FANCI, FAXDC2, FBLIM1, FBRSL1, FBXL14, FBXL15, FBXL16, FBXO2, FBXO41, FBXO44, FBXO5, FBXW4, FDFT1, FEN1, FIGNL1, FIRRM, FKBP11, FKBP14, FKBP1A, FKBP7, FKBP9, FLNA, FNDC3B, FOXM1, FOXO4, FRA10AC1, FRMPD2, FRMPD4, FRRS1L, FRY, FSTL1, FSTL5, FUT9, FYRD1, FZD5, GABARAPL1, GABARAPL2, GABBR1, GABPB1, GABRB1, GABRB3, GABRD, GABRG1, GABRG2, GALNT9, GARIN5A, GARNL3, GAS2L3, GATB, GDF10, GEMIN6, GEN1, GGH, GHITM, GINS1, GINS2, GINS4, GJB6, GJC1, GLA, GLUD1, GLUD2, GMPS, GNAI3, GNAO1, GNB1, GNG12, GNG5, GNL1, GNL2, GOT1, GPATCH2, GPIHBP1, GPR155, GPR162, GPR65, GPRC5B, GPX7, GPX8, GRAMD1B, GRIN2C, GRIN3A, GRINA, GRK3, GRM1, GRM5, GSTM3, GTSE1, GUSB, H1-3, H1-4, H1-5, H2AC11, H2AC12, H2AC14, H2AC15, H2AC16, H2AC17, H2AC20, H2AC25, H2AC7, H2AX, H2AZ1, H2AZ2, H2BC11, H2BC12, H2BC13, H2BC14, H2BC15, H2BC17, H2BC21, H2BC26, H2BC3, H2BC5, H2BC9, H3C10, H3C11, H3C12, H3C2, H3C4, H3C6, H3C7, H4C1, H4C15, HAND2, HASPIN, HAUS1, HAUS2, HAUS8, HDAC1, HDAC11, HDAC5, HDDC2, HEATR1, HEATR3, HELLS, HHATL, HIPK2, HIVEP2, HJURP, HLF, HMGB2, HMGN1, HMGN2, HMGN4, HMMR, HNRNPA3, HNRNPH1, HOXA10, HOXA2, HOXA3, HOXA4, HOXA5, HOXA7, HOXB2, HOXB3, HOXC9, HOXD10, HOXD11, HOXD3, HOXD9, HPCAL4, HROB, HS3ST4, HSD17B6, HSPA1L, HSPA4, HSPB8, HSPG2, HTR2A, HTRA3, HYCC1, IBSP, IFI30, IFRD2, IFT56, IGF2BP3, IGFBP2, IGFBP4, IGIP, IGSF8, IKBIP, IKZF5, IL10RB, IL17D, IL1RAPL1, ILF3, INPP1, INTS7, IPO4, IQGAP2, IQSEC2, IRAG1, IRX5, ISL2, ITFG1, ITGA1, ITGA4, ITGB1, ITGB3, ITGB3BP, ITPK1, ITPRIPL1, ITSN1, JAG1, JAKMIP1, JAKMIP3, JPH3, JPT1, KALRN, KBTBD11, KCNAB1, KCNAB2, KCNB1, KCNC2, KCNIP2, KCNIP3, KCNJ10, KCNJ11, KCNJ3, KCNJ9, KCNMA1, KCNMB3, KCNN1, KCNQ2, KCTD4, KDELR1, KDELR2, KIAA0232, KIAA0513, KIAA0930, KIAA1549L, KIAA1671, KIF11, KIF14, KIF15, KIF18A, KIF18B, KIF1A, KIF20A, KIF20B, KIF2C, KIF3A, KIF4A, KIF6, KIFC1, KLHDC1, KLHL3, KLHL32, KNDC1, KNL1, KNSTRN, KNTC1, KPNA2, KRT222, KSR2, LAMA4, LAMB1, LAMC1, LARP4, LDAF1, LDHD, LETMD1, LGI3, LHPP, LIMCH1, LIN9, LMAN1, LMNA, LMNB1, LMNB2, LMO3, LOX, LOXL1, LOXL2, LOXL4, LRPPRC, LRR1, LRRC36, LRRC42, LRRTM4, LSM5, LSM8, LXN, LYG1, LYLDT1, LYNX1, LYPLA1, MACC1, MAD2L1, MAD2L2, MADCAM1, MADD, MALT1, MAML1, MAP1A, MAP3K20, MAP3K5, MAP7, MAP7D3, MAPK10, MAPK3, MAPK8IP2, MAPRE2, MAPT, MARF1, MAST3, MASTL, MATK, MBOAT2, MCAM, MCF2, MCF2L2, MCM10, MCM2, MCM3, MCM4, MCM5, MCM6, MCM7, MCM8, MCUB, MED23, MELK, MFAP2, MFSD6, MGAT3, MGAT4C, MGME1, MICU3, MIMS2, MINK1, MIS18A, MKI67, MKX, MLLT6, MMAB, MMP11, MMP14, MMP9, MMS22L, MND1, MOAP1, MOGS, MORC4, MORN4, MOV10, MPC2, MPP2, MPZL1, MRAS, MRC2, MRGBP, MRNIP, MRO, MROH8, MRPL42, MS4A6A, MSR1, MSRB2, MTBP, MTFR1, MTFR2, MTURN, MXD3, MXI1, MYB, MYBL1, MYBL2, MYBPC1, MYCBP, MYCBP2, MYH7B, MYO18A, MYO19, MYO5B, MYO9B, MYOM1, MYRIP, N4BP2L1, NALF1, NANP, NAP1L1, NAP1L2, NAP1L3, NASP, NAV3, NCAM1, NCAM2, NCAPD2, NCAPG, NCAPG2, NCAPH, NCBP1, NCKIPSD, NDC1, NDC80, NDFIP2, NDRG2, NDRG3, NDRG4, NDUFAF7, NDUFC2, NEBL, NEGR1, NEIL3, NEK2, NEK6, NEMP1, NET1, NID1, NID2, NIP7, NKX3-2, NLRC3, NME9, NMNAT2, NOX4, NOXA1, NR2C2AP, NR3C2, NRG3, NRM, NRP1, NRSN1, NRXN1, NSD2, NSG2, NSMF, NSUN4, NT5DC1, NT5DC2, NTM, NTNG2, NTRK2, NTRK3, NTSR2, NUCKS1, NUDT21, NUDT7, NUF2, NUP155, NUP205, NUP37, NUP62, NUP85, NUSAP1, NXT1, OAT, ODF2, OGDHL, OIP5, OLA1, OLFML2A, OMG, ORAI1, ORC1, ORC2, ORC6, OSBPL2, OSCAR, OSR2, OSTC, OTP, OTUD7A, P2RY12, P3H1, PABIR2, PACSIN1, PAICS, PAIP2B, PAQR6, PAQR8, PARPBP, PBK, PBLD, PC, PCDH7, PCDH9, PCLAF, PCM1, PCNA, PCOLCE, PCYT1B, PDE11A, PDE2A, PDE4DIP, PDE8B, PDIA4, PDIA5, PDK2, PDLIM1, PDLIM7, PDPN, PDS5A, PDXK, PEBP1, PEBP4, PELI3, PER2, PER3, PEX5L, PFKM, PFN1, PGAP1, PGM2, PHACTR4, PHF19, PHLDA2, PHTF1, PHYHIP, PHYHIPL, PI4K2B, PIF1, PIGW, PIK3C3, PIK3IP1, PIMREG, PINK1, PITX1, PKMYT1, PKN3, PLA2G4C, PLAT, PLAU, PLCB1, PLCXD3, PLEK2, PLEKHA4, PLEKHA6, PLEKHB1, PLEKHG2, PLEKHM3, PLIN1, PLK1, PLK4, PLK5, PLOD3, PLP2, PLVAP, PLXDC1, PMM2, PNCK, PNMA3, PNMA5, PNMA6A, PNMA8B, POC1A, POGLUT2, POGLUT3, POLD1, POLD3, POLE, POLE2, POLH, POLQ, POLR2D, POP1, PPARA, PPM1A, PPM1K, PPM1L, PPP1R12B, PPP1R13B, PPP1R1A, PPP1R1B, PPP1R3C, PPP1R3F, PPP1R9A, PPP2R2B, PPP2R2C, PPP2R2D, PPP3CB, PPP4R4, PPP6R2, PRC1, PRICKLE2, PRIM1, PRIM2, PRKAG2, PRKCA, PRKCB, PRKCE, PRNP, PRPF40B, PSD, PSMB2, PSMC3IP, PSME4, PTBP3, PTGDS, PTGFRN, PTGIR, PTP4A3, PTPMT1, PTPN2, PTPN21, PTPN4, PTPN7, PTPRN2, PTPRT, PTTG1, PTTG2, PTX3, PURA, PUS7, PUSL1, PXDN, PXDNL, PYGM, RAB11FIP2, RAB11FIP4, RAB3A, RAB3C, RAB40B, RAB42, RAB6B, RAB8B, RABGAP1L, RACGAP1, RAD1, RAD18, RAD51, RAD51AP1, RAD54B, RAD54L, RAE1, RAI2, RANBP3L, RAPGEF3, RAPGEF4, RAPGEFL1, RARS2, RASGRF1, RASL10A, RBBP4, RBBP8, RBL1, RBM18, RBM28, RBM8A, RCC1, RCC2, RECK, RECQL, RECQL4, REEP3, REEP5, REEP6, REPS2, RFC2, RFC3, RFC4, RGS7, RGS7BP, RHOC, RIMS2, RIT1, RMDN1, RMI2, RNASEH2A, RNF122, RNF141, RNF2, RNF208, RNFT1, ROGDI, RP2, RPA3, RPE, RPIA, RPS6KA2, RPS6KA5, RRM1, RRM2, RRP15, RRP1B, RRP36, RTEL1, RTKN2, RTN1, RTN3, RUMY4, RUNDC3A, RUNDC3B, RYR2, S100A3, S100PBP, SACK1D, SAMD4A, SAP18, SAR1A, SASH1, SBF1, SBNO2, SC5D, SCAMP1, SCAMP5, SCD, SCG3, SCN2B, SCYL2, SDC1, SDE2, SEC22A, SEC61B, SEC62, SEH1L, SEMA3F, SENP2, SERBP1, SERINC1, SERINC2, SERP2, SERPINH1, SERPINI1, SF3A3, SFMBT1, SFT2D2, SGIP1, SGMS1, SGO1, SGO2, SGPL1, SGSM1, SGSM2, SH3BGRL2, SH3GL2, SH3GL3, SH3GLB1, SH3GLB2, SHANK2, SHC1, SHCBP1, SHISAL1, SHOX2, SIDT1, SIK3, SIRPA, SIRT3, SKA1, SKA2, SKA3, SLAMF7, SLAMF8, SLC12A5, SLC14A1, SLC1A2, SLC1A4, SLC22A17, SLC22A6, SLC23A2, SLC24A4, SLC25A18, SLC25A23, SLC25A27, SLC25A28, SLC25A41, SLC2A11, SLC30A7, SLC31A1, SLC35D1, SLC38A6, SLC48A1, SLC4A7, SLC60A1, SLC60A2, SLC6A1, SLC6A13, SLC7A14, SLC7A6, SLC8A1, SLC9A6, SLCO1A2, SLITRK5, SMC2, SMC4, SMC5, SMC6, SNAP91, SNCA, SNCB, SNCG, SNRPB, SNRPN, SNTA1, SNU13, SNURF, SNX12, SNX5, SORL1, SOWAHA, SPAG5, SPATA2, SPC25, SPCS3, SPDL1, SPHKAP, SPOCD1, SPOCK2, SPON2, SPPL2A, SPRYD3, SPTBN1, SPTBN4, SPX, SRCIN1, SREBF2, SRGAP3, SRPX2, SRRT, SRSF10, SRSF7, SSH1, SSTR1, SSTR2, ST7L, ST8SIA3, STARD10, STEAP2, STIL, STK17A, STK32B, STK38, STK40, STXBP1, STXBP6, SVOP, SYBU, SYDE1, SYN1, SYNGR1, SYNPO, SYNPO2, SYP, SZRD1, TACC3, TAFA1, TAFA2, TAGLN2, TARS3, TBC1D22A, TCEAL2, TCEAL4, TCEAL5, TCF19, TCF3, TDG, TDP1, TDRD9, TEAD2, TEAD4, TEDC2, TEF, TERF2IP, TFPI, TGFB1I1, TGFBI, TGFBR1, TGIF1, THBS3, THRA, THTPA, TIA1, TICRR, TIMCC, TIMELESS, TIMP1, TIPIN, TK1, TMEM106C, TMEM201, TMEM229A, TMEM232, TMEM237, TMEM39A, TMEM45A, TMEM59L, TMLHE, TMPO, TNFAIP6, TNFAIP8, TNFRSF12A, TOE1, TOLLIP, TOM1L2, TONSL, TOP2A, TOX, TOX4, TP53I3, TP53RK, TPCN1, TPM4, TPPP, TPRG1, TPX2, TRA2B, TRAIP, TRAM2, TRAPPC2L, TRIM2, TRIM24, TRIM45, TRIM8, TRIO, TRIP13, TRNAU1AP, TROAP, TSPAN7, TSPOAP1, TSPYL1, TSPYL2, TSPYL4, TSR1, TSR2, TTC33, TTF2, TTK, TTYH3, TUB, TUBA1C, TUBB, TUBB6, TXLNA, TYMS, UBE2C, UBE2J1, UBE2S, UBE2T, UBE3C, UBL3, UBTD2, UCK2, UGGT1, UHRF1, UNC13A, UNC5A, UNC79, UNC80, UNKL, UPP2, URB2, USH1C, USP47, USP48, USP54, USP7, UTP11, VAMP4, VANGL1, VAV2, VCF2, VEGFA, VIM, VIPR1, VPS13D, VPS53, VSX1, VWA1, WARS2, WASF3, WBP2, WDHD1, WDR5, WDR62, WDR76, WEE1, WIPF2, WRN, WSCD2, WWOX, XRCC2, XRCC5, XRN2, XXYLT1, YBX1, YBX3, YPEL3, YPEL4, YPEL5, YRDC, YTHDF2, ZBTB4, ZBTB47, ZC3HAV1L, ZDHHC18, ZER1, ZFAND3, ZFYVE21, ZIK1, ZMYM1, ZNF101, ZNF142, ZNF283, ZNF35, ZNF365, ZNF367, ZNF385A, ZNF480, ZNF483, ZNF530, ZNF540, ZNF586, ZNF706, ZNF845, ZNF850, ZPR1, ZRANB1, ZSCAN20, ZSCAN5A, ZWILCH, ZWINT, ZYG11A
Column: oncotarget-07-24646-s002.xlsx-KIF23_correlated_genes-Supplementary_Table_S1_KIF23_correlated_genes
Caption: positively correlated (R>0.5, P<0.01) and 798 probes were negatively correlated (R<-0.5, P<0.01) (Figure 3, **Supplementary Table S1**)

Paper: PMC5029730
